Paper: PMC8159740 (part 4 of 6)
Source: Rummagene, which extracts columns of genes from supplementary tables. Genes are given as human symbols even where the study used another organism, and not in the table's order.

Column: 41380_2019_563_MOESM13_ESM.xlsx-Dorsolateral_prefrontal_cortex-Unnamed_6
Caption: mutations in genes associated with familial AD (amyloid precursor protein-APP and presenilin 1-PSEN1 (Table **S5**)  Supplemental Table S5
Genes (1591): ATP1A1 FKBP3 TRAPPC9 DIP2A KCNJ11 CFI TBCA DKK3 N4BP2L1 PRKCB SYNPO2 SSNA1 KLHDC3 SSBP2 ELP1 NCEH1 TBC1D12 MEX3C ATP13A3 FOCAD REPS2 ZNF253 CCNG1 FXR1 ATP5F1A PATJ CDS1 SLC4A5 WDR17 LRRC37A3 UBN2 CFAP210 RPS21 ANK2 NCOA3 CRYL1 GPSM2 HOMEZ MSH6 CEP164 UPF3B PGBD2 ZNF736 PRKN SCLT1 TMEM67 AFTPH ARHGAP24 ZFYVE16 RNF170 RBMXL1 WDR53 ZNF678 MLF2 GNG10 BCL10 ZNF354B SLC7A1 DLG4 GPRIN1 SLC4A2 CBR3 SERAC1 PCYT1A DCUN1D4 FKTN QSER1 ACACA FILIP1L BAIAP3 RICTOR POLH MED24 HS6ST2 RPAP1 LYAR MED30 RSF1 AREL1 ZNF793 RSRC1 TEP1 IMP3 SMC6 SMPD4 ATRNL1 MAD2L1BP COL4A1 DNA2 NBAS SYNE2 ABAT IPMK CABP1 GPR176 MED20 MTUS1 ZNF516 SNX9 KNTC1 RASAL2 SATB2 L1CAM POLI ENTPD5 POU3F2 ELOB PRUNE2 FGF12 TRAF2 MAK MICALL1 TAPT1 FANCL TAS2R4 SPTAN1 DOCK5 SOD1 TPRG1L RENBP ZNF875 SETBP1 WDR82 NEMP1 GFOD1 HNRNPM NCAM1 LIG1 GRB14 ST7L USP51 PTPRS RNF13 ERC1 ABCA6 RAI1 CTXN2 CTNNAL1 CCAR1 RPGR RNF128 PDLIM4 PIEZO2 FGFR1 PTPN4 FERMT2 NRIP1 BCL9 NUP188 KLHL13 FAM193A ADD1 RPS6KA5 DCC CALM3 IL1RAP ACTB YIPF1 ISLR2 CASKIN1 CFH KCNMA1 BLTP3A CNOT9 FBXO34 NUP210 ZFAND2B PTPRD FN1 CREG1 CYP2R1 MRPL30 BTAF1 PMFBP1 CUL5 MAP7D1 SLC8A1 KMT2E GTPBP8 ZNF814 OXCT2 CEP135 AP2A1 SYTL5 PCNX2 MAGI2 ZNF346 ANKRD36B MSH3 ADAM21 NFX1 HUWE1 MAN1A2 BROX ADAP1 IFI6 BTBD7 PPP4R1 CRLF3 PCDHB8 ANKRD12 TTLL11 MDGA1 GUCY1B1 ANKRD18B CFAP36 PSIP1 RGS7 NDUFAF1 ATG12 TPI1 ZMYND8 TIE1 EML6 ZNF880 ADGRB3 AKAP9 SLC6A8 ABTB1 STRBP ACAD11 CNTN5 ATG2A EWSR1 SLC25A26 MATN2 HSP90AA1 PMS1 PDCD2 CYB5R4 API5 SEMA4D CDC14B ADGRV1 KDM1B ZFAND5 HADHB STX6 KLHL24 MACF1 ALDOC RIMS1 PLA2G6 SHROOM3 PKD1 COBL PDXDC1 MARK2 DENND4A USF3 TTN GAPDH CLEC2B HEPH PPA2 TRIM38 DOCK11 SMARCA2 LARP1B SEMA4A GPLD1 NOP2 RABGEF1 MLH3 TRIM69 MVB12B ADGRL3 KCND2 HLA-DQB1 GALNT2 PRPF38B TECPR2 ABCA10 CCNT2 UPF1 PAK1IP1 LRP1 PUF60 ZIC2 MOB1B SNAP25 HNRNPUL2 KIAA0408 ALG6 NAA16 PIK3C3 ITGA2 PLRG1 MBP UBR5 SCAPER HIP1R IL1RAPL1 CLOCK FAM135B RPL13 SMARCA5 GLCCI1 MINK1 PKP4 JAZF1 L3MBTL3 MTBP ZNF597 CCNYL1 SLTM C3 DIDO1 MRPL43 CLCA4 GPBP1 PDS5B MLIP EXOG NBPF12 EYA3 ANK3 DHRS12 TGFBR2 TGDS ZNF263 IFI44 PRRC2A CSNK1A1 EIF5B NALCN DTNA VWA5B2 ZNF264 DHTKD1 PPP1R2 TRPC1 IFTAP TATDN1 GCC2 ZKSCAN1 CERCAM HSP90AB1 RELN RFWD3 UBAC2 SDCCAG8 OSTM1 GOLGA6L9 NEMF KANSL3 KIAA0232 PNPLA4 ANKRD36 RHOBTB3 PYGL ZFP37 RBM45 PTEN DNHD1 OSBPL9 ATP1A2 DYNC1H1 SLC22A4 KHDC1 RYR2 CDH7 SLC24A5 CNOT12 ZNF75D RNF145 ZNF616 LRFN1 ATP2B1 RAD54B ZNF790 TADA2A ST3GAL2 EPHA3 FOXRED2 ZDHHC11 PFDN6 MED16 GPR18 ZNF491 SERPINA1 C4A GPATCH1 FADS1 ZNF407 MAP3K5 ABCA5 FCSK PLS3 STH KLHL18 PLXNA3 MYH7B PCCA HTR1A ANO4 COG2 SPIDR ZNF382 ZNF148 UBXN8 ADPGK ACTG1 CYBB OCA2 ATAD2B TBCEL MORC4 LRRC73 LRCH3 FAT4 TAF4 TRO KCNT1 EMC2 RPL18 TMTC2 TIGD7 FARSB AK9 TMA16 CIC GIN1 WDR70 RPL31 JOSD1 FAM133A RNF138 MTX2 MSRA P2RX6 PPP1R3E NEK1 PTK2 TSC22D2 KCNA3 CLASRP EMSY PRUNE1 KYAT3 FBXO27 CC2D1B AGTPBP1 GALNT13 BIVM CDC42BPB MTHFD2L ZFHX2 PHLPP1 RNF10 ACOX1 EPHB2 SNX21 LRRK1 KCTD18 UGGT1 CHD7 HMGB3 SYNRG C1orf174 ARCN1 ZNF493 CEP57L1 SPAG9 CDK8 LINGO2 ASAP1 ENOX2 AP3B1 TLN2 INO80E PTAR1 MYO9A RPP38 SIDT1 TUBB4A CCNL1 PRKACB NSF TOP6BL DNAI4 MGA RERE CFAP69 DPF1 PCDHGA3 HM13 SCAF8 BTBD10 PHYKPL RCE1 PCNT ZNF625 RAD18 EIF4G2 CIBAR1 PTN RBM5 HDLBP NCOR1 FTO DDX17 FYCO1 FIP1L1 ABCC9 CNIH3 SMARCC2 MYO16 TNFRSF11B CCT6A HERC3 IGDCC4 KNSTRN ICE2 FGF14 CLK1 TPR MCM3 OVGP1 DACH1 SLC60A2 ZFP2 RSRC2 SEC62 PKD2 ZNF480 DAZAP1 RSAD1 DDX1 ZNF483 ANKS1B SLC35E1 LRIG1 ZNF439 NDRG4 MID1 STAU1 RPS6KC1 TLE3 ITGB8 METTL3 SLC7A6 STT3B ANKRD52 TET1 ZNF230 MCM5 KIFC3 ITGAX NPNT MYOM1 ZNF521 CCDC66 AMD1 DHX38 SHQ1 THBS1 ZC3H3 PACRG SLC11A1 ZNF69 PLGRKT PPP3R1 DNAH6 LYVE1 ARAP2 BAP1 SUSD1 AFF1 PPIL2 DPM1 ABCF1 TARBP1 DNAAF4 GRK2 PCDHGB4 C11orf96 SCG3 C1orf50 CALR TFAP4 AKR1C2 PREX2 ZIC1 VARS1 TDRD7 CD63 HPS5 HOMER1 MDM2 HLA-DQA1 MYH11 LTBP1 NSD1 RYBP GTF2H1 ATXN7 HAGHL INTS13 RNF169 TTC23 GCAT DCX TENT4B SYT11 RMDN3 H3C10 DOC2B XKR9 SGIP1 HMOX2 USP3 WAPL TRAF6 PTPN2 CIAPIN1 ATP8B4 PPL BIRC6 MTMR7 MBTPS2 FNDC4 LRP1B ZNF749 ZNF391 DNM3 SPRY1 CABYR USP33 NFYA ITGA8 GPR137B KCNN2 SBDS EIF3G SOS1 SNX13 EIF4G3 DTD2 NPHP1 IPO13 RFFL TAS2R19 CSNK1G3 KCNK12 CHMP2B RIMBP2 PALS1 ZNF3 CEP85 HDAC2 THSD1 SLC17A7 NEIL1 FBXO7 BRWD3 SZRD1 KNOP1 ZNF570 PKN1 RCOR3 TMEM147 HECW1 RABL6 ATXN3 TBC1D1 APPL1 ZNF609 CA14 PCBP2 MAP2K4 TRMT13 NF1 ZBED4 LYG1 AARS2 ZBTB47 STRN LCOR DGKH KLHDC10 CACNA1E ARX NXT1 AIFM1 KCNJ16 MPDU1 ANKRD36C KDM5C UGDH SPECC1 ZNF354A STIL SON SLC45A1 CSRNP1 ECPAS ZNF155 NRXN1 ZC3H6 PAK3 ABCA2 NPY5R PTPRB YTHDC2 SENP6 TKFC ZNF280D TTC39C POLB MYO10 PSMD2 RPS14 ATG16L1 TTC8 TUBGCP5 ETNPPL MICAL1 FAM111A SPEF2 METTL25 MNAT1 FLACC1 HTT SLC38A6 ZNF546 SLC37A4 ANXA3 CHMP4A PTPRA ZNF239 NWD1 LTA4H KLC1 RPL37A TEK SPATS2L SPAG5 CALML4 RABL2B LAMB2 AMIGO2 POLE GRM1 DHX29 ANKDD1A SGK1 RABL2A SPOUT1 MAST4 GAS7 HSPA14 OSBPL10 PPP1R12C ARHGAP33 SECISBP2 TLE4 ANO10 SPATA6 L3MBTL1 TAS2R13 ASMTL TUT7 CHGA HLA-DRB5 NCAPG2 TYW1B TRAK1 RPS6KA1 ZNF267 RAD23A B3GNT5 HS3ST2 MEPE SENP5 MESD YJEFN3 GUCY1A2 KMT2B POMGNT2 REPS1 MAGEE2 ARHGAP5 USP34 NRDE2 PTOV1 UGP2 CLGN SLITRK5 ABHD2 DDX21 TAS2R31 MZT2A IQSEC2 GPM6A CD2BP2 KDM5A ANKRD30B CNTRL JHY WDR20 C2CD3 DDX10 ZNF595 SP110 SYNM RHBDD3 SLC10A7 SERPINA3 HERC4 SETD2 FBXO41 OAS1 ARHGAP23 FER GTPBP6 MKRN2 GALNT14 KRABD4 SPTB CRY1 SLF2 MAZ PNN C1QC ZBTB35 CIRBP R3HDM1 TMEM131 GPX1 EPS15 MET SAMD9L CERS4 THAP6 RPLP0 ZNF571 ATR ZBTB34 ARHGEF33 TMEM165 MAN2A1 ANKRD49 TMEM187 BTBD6 TPT1 MAPT TRAF3 ABHD18 KCNAB3 HNRNPLL CASP8AP2 C19orf25 ESCO1 RAPGEF5 BPNT1 C19orf44 RSAD2 LEPR TCEAL4 CDIPT NFATC3 EEF1AKMT2 HYOU1 MTERF4 CHD3 COQ4 CTNNB1 FUBP1 ZNF624 KLHL26 GPR83 COL19A1 USP11 NECAP2 ERICH3 ERI1 KIAA1958 ANKIB1 ZNF527 METTL6 GDI1 DGKD HMGA1 MYO5B PCDHA3 SEPTIN5 DHX16 ARV1 SLC25A36 CMYA5 RAB2B SF3A1 SEC24D HEATR1 GRK4 SPG11 BRD1 IFT54 LAMA5 SHD ZGRF1 ZHX1 NTM ZNF519 COX11 USF2 PTPN21 GALNT15 MB21D2 TTC39B KDM7A ABCA8 GSAP KLHL8 MRPL21 ATP9B HDAC11 UBAP2 ZSCAN26 RNPEPL1 GPR19 SLC12A2 SLIT1 PACS1 SRPK1 CSPG4 CELSR2 IPO5 ALG10B SPP1 WDCP INTS5 LYST VMP1 PRDM10 TCTN2 MCPH1 DPAGT1 FNDC3A CMTR1 PITRM1 ZNF124 ZNF506 EHD4 ZMPSTE24 LCA5 CHM CLTC ZNF576 ZMYM4 TSPAN4 ZFP36L2 CCDC144A GTF2I ANAPC4 VEZF1 VSTM2A UPK3BL1 ZNF107 TULP4 POLR3C NRCAM ADPRHL1 ARL13B KDM4C CBARP ZNF584 CCNC ZNF709 PHACTR4 CCDC7 PAPLN ZDHHC23 FREM2 RPA3 RNF220 IFI27 CEP83 TMPRSS5 CNTLN OPALIN C20orf96 GNAS ACSF3 TSLIG1 EML4 CACNA1C CROCC FSIP1 LAMA1 TMEM25 FKBP9 ZNG1F AMDHD2 RGS2 OLFM3 HERC2 EML3 ZZZ3 CAMTA2 HLA-C TACC1 ZNF764 NF2 RARS1 VRK2 ARHGAP26 ME3 ARHGEF26 CHPF2 RPAP2 PCDHB14 STXBP5L COL26A1 SANBR CRACD CEP43 PRORP ANKAR APAF1 XPO7 IRF7 GDF11 CDC37L1 ZNF235 VMAC ATAD3B CYB5R2 CDH24 RTN1 RCBTB2 GMEB1 ZNF236 ADAMTS8 ZNF671 RPL14 GPR137 CUL7 POMGNT1 GAL3ST3 DPP6 ALDOA AGAP6 APCDD1 DGKI SATB1 AGAP1 USP6NL ZNF532 ZNF417 VAPB TNRC6C OGT GABARAPL1 BKGD TICAM1 FAM107A PUS7 AKAP7 PPP2R5C SNX8 ATIC KHDRBS1 HSP90B1 SNRPN ALDH18A1 SLC38A10 CAMKK2 PALB2 RANBP9 C15orf40 PPWD1 ZNF341 TEPSIN MORN1 MBD1 SCYL1 UBE2V1 BPNT2 TTC17 AKT2 SETD1B ACSM3 CTSF CDC7 RBM39 SQSTM1 GLUD1 TBC1D10A CAPRIN2 TRAF3IP2 SEC16B MAGI3 TSPAN7 RBM27 HLA-A NPM1 RPS6KB1 AP3S1 ULK4 CDH23 MUTYH PRKCE CCDC142 ZNF587B TFB2M COQ2 KCNC4 TRPM7 PTDSS1 JRK MKLN1 BMP2K TRAPPC13 EMP2 USO1 SLC30A9 C1S KCNH8 PPM1M RANBP3 CRB2 TIA1 INTS8 MICAL3 IL12RB2 PACSIN1 PHIP GPATCH2L CRBN NCOR2 DGKB EIF4E PSD3 FBXL7 POLR2J3 NIPSNAP3A DOP1B SPTBN2 STX12 DPP10 ZNF233 PPP4R3B POC5 ATP2B2 TRPV2 WDR41 DST STX10 ADNP UTRN BRD10 NUP54 RLF DDX5 ATP6V1A MIS18BP1 CFAP119 ITGB1BP1 SASH1 UBE2N CCP110 RHOT1 SORBS2 ZCCHC7 CHAF1A BAZ1A KLK7 RIOX2 RALGAPA1 UCHL1 ASAP2 UTP3 PRKG2 UTP23 PRDM16 ISG20L2 SIRPA ALMS1 MRRF ERC2 SS18 TRIP12 GALNT6 POPDC1 SSBP4 ATXN2 SLC5A11 NAGK PREX1 POU2F1 RNASEH2B MTHFSD NOSTRIN TMBIM4 TMEM132D CNOT2 MORF4L1 TTC12 ALPL HEXD COX19 TSNAXIP1 ZNF804A TAF2 ABCC10 YWHAZ DCHS1 PSMD1 BRAF CACNA1D NOL8 CTSK MAST3 JAG1 N4BP2 CCDC18 PSME2 RNF215 HAUS5 PRPF40A DZANK1 IKBKG DCBLD1 AKAP8 RPUSD2 STAG2 TAF1B CEP70 LRCH4 CCDC102B CAP2 TMEM120B PCDHB9 SLC25A16 BCL9L SDF4 KBTBD8 CCDC191 KIAA1755 SCAF11 NBPF11 MAPK6 TTLL7 PYGM NAV3 PSMD12 BMPR2 PI4K2B CKB YARS2 UXS1 NUP98 SPOP CCSER2 MYRIP FMN2 ZNF549 LONRF1 ZNF473 MIS12 ESYT3 MAGEF1 ATP5F1C ZNF586 RNPC3 ZNF256 BBS9 GATAD2A MACO1 ACAD10 LNP1 PDZRN4 CLNS1A ALG1 SERGEF SH2B3 MPHOSPH10 DNAH7 CACNA1G ETV6 TOMM70 GPHN WSB1 TOGARAM1 DOCK10 PDE4D RGL4 AFG1L LRRN1 ZNF443 CDH9 HHIP IL11RA PRRG1 TXLNG SIRPB1 PTPN14 SNX14 CWC27 ZNF2 INCA1 RPS6KA6 HSD11B1L SUMF1 ZNF829 SELENOI MRPS30 LAPTM4B SORBS1 RRBP1 MIGA1 PSEN1 ZKSCAN2 PRDM2 ARHGAP21 NOP16 ZNF17 HNRNPA2B1 MNS1 RUNDC1 ZNF552 ARID5A RBM33 LMBR1 CREB3L2 CLYBL UTP20 ZBTB45 ASCC2 CCDC91 IGSF3 GRIA1 TNFRSF10B MED18 APLP1 MYO1B ARRDC2 ZXDB CCDC34 TBL1X NIPBL TPST1 DPY19L1 SCAND3 ZNF470 KDM2B SLC2A8 SLC35G2 ZNF212 GNPTAB ZNF471 EFCAB11 SH3GL3 AGBL4 DDX46 CHUK IRF2BP1 CAPN2 CDH20 SAFB2 ANXA7 SEMA6C NAXD CCDC62 USP36 VEGFA THSD7A MCHR2 ZMYM6 SARM1 CADPS2 H3-3B TBC1D30 CPSF1 ITPKC KIF1B ZNF701 COLGALT2 ADAT1 ADRB1 TARBP2 TRMT2B CCDC78 ZNF568 PLCL1 DDX19B SLC60A1 LPCAT3 CHCHD3 ZNF724 DENND4B ATP9A GIGYF2 KHDRBS2 DENND5A ZNF717 COPG2 RIPOR1 PPFIBP1 GATM PLD2 PACC1 ZNF135 ZNF613 EXOC6B PRPF8 TMEM177 TMEM135 ZMYND11 WNK1 OLR1 FAM120AOS CCDC90B FAM185A CLASP2 PORCN C11orf24 SEC31A TASOR ZNF621 MTSS2 FRYL SLAIN1 ZNF675 SDR16C5 NTRK2 DDX50 RTL10 SH3PXD2A KCNIP4 IFIH1 LDB2 NBPF1 SAMSN1 TARS3 ST8SIA4 CD38 SOBP HK1 IRAG2 EEF2 NEDD4 LRIF1 UBE3C ATF1 RNF113A PLEKHH1 FAM135A OTOGL SLC19A2 TASOR2 POLA1 MLLT10 SOD2 COL21A1 MNMIP1 BDP1 EEF1A1 TOM1L1 MRPS35 ATP11B NBEA TNC RNFT2 CTU2 DOCK1 BAZ2B UBA3 ASTE1 GRIN1 RADX ZNF772 KMT2A HLA-B ZC3H18 PAIP2 TMEM185A POLR3G USP28 KANSL1L AKAP13 OGA ST7 PTPRN ASPH OR2AK2 GPN3 SLC25A51 PBLD SPTY2D1 PDE4DIP EPHB1 PLIN2 SNCA COIL TAF4B FAM227A HLA-DRB1 MAP1S LRRFIP2 MCF2L2 IFT70A MED4 TRAM1L1 ZNF852 KIAA0586 RAB18 GSPT2 SARS2 ITIH5 CSGALNACT2 SLC30A7 GRM5 IFT81 LSG1 EIF3E BCO2 CLSTN1 CDADC1 SNRNP48 MCF2L GABRG3 OMD BRSK2 DPY19L2 TMEM97 HERPUD2 WASL DYM ROS1 SLC3A1 RGS12 RPL10A DNAJC11 GCFC2 SLC2A13 SVEP1 CPSF3 CFAP44 KIF5A PAPOLA USP9X CRIP2 NWD2 ETAA1 THAP12 ATP8A1 CHSY3 MOBP POLG2 CHD9 DNM1 VRK1 TIMMDC1 TIGD6 ARIH1 FBXL17 KIAA1549 MIA2 INPP5B HIVEP3 TAF13 GNE RALA FBF1 RBM48 KCNAB2 ZC3H8 ZNF430 SRRM1 MAP2 BRWD1 SPECC1L MT-ND1 RB1 CYP3A5 HNRNPC STAB1 TENM3 VPS13D APP CPLX3 PHF21A NPLOC4 ZNF557 GOLM2 TAS2R43 DEPDC5 FAM193B

Column: 41380_2019_563_MOESM13_ESM.xlsx-AD_Control-gene
Caption: mutations in genes associated with familial AD (amyloid precursor protein-APP and presenilin 1-PSEN1 (Table **S5**)  Supplemental Table S5
Genes (526): ZHX1 RNFT2 CASP8AP2 ACACA SDR16C5 CEP83 CDC14B NUP54 ADGRB3 ATP2B1 DGKD ZKSCAN2 EEF2 ZNF597 CCDC144A LDB2 BCO2 CCNYL1 DYM MCF2L2 CAMKK2 PCDHB8 POLI TET1 MBP CUL5 ATP5F1A METTL25 EEF1A1 KLHL18 CEP164 APLP1 HLA-A L1CAM EML4 ETAA1 PTPN21 RAI1 HMGB3 ZNF749 ANKAR ISG20L2 METTL6 ZNF793 ANO4 RUNDC1 SENP6 HEATR1 KIF1B AK9 EIF5B VMP1 FBXO27 ZDHHC23 TMEM165 HSP90AA1 APAF1 ZNF880 MICAL3 CCDC7 CRBN ADAT1 PDE4DIP TRAM1L1 EIF3E PRKACB TAS2R43 LRRK1 MTSS2 WAPL CC2D1B USP36 FANCL HIVEP3 AGTPBP1 TAS2R19 NEMP1 NBAS IPO5 SLC2A13 ARCN1 ANKS1B IL12RB2 RICTOR RALGAPA1 RNF170 CIAPIN1 LRIG1 CIRBP COX11 FMN2 MRPL30 PSD3 STAU1 CLGN NBEA NEK1 PLGRKT DDX1 SLAIN1 ALDOA TNRC6C BMPR2 CYBB RPL14 TBC1D1 MESD CRACD RENBP PUS7 ANKRD36 CCDC18 PRKCB SLITRK5 ZFP37 POLB CCDC78 OLR1 ADNP FCSK OSBPL9 RNASEH2B TMEM131 ESCO1 ATXN2 PHIP PSME2 ZFAND5 RABL2B UBR5 THAP6 NFX1 ZNF852 CLK1 CKB TRIM69 SLC60A2 COX19 TBCEL MYOM1 AFG1L EEF1AKMT2 NCOR1 TMEM25 MTERF4 PPP1R3E PCDHB14 PHACTR4 TRO ZNG1F MYO9A H3-3B LYVE1 DST TPI1 GNE ADAM21 NCAM1 TARBP2 ZCCHC7 SLC3A1 METTL3 MNAT1 SSBP4 STX10 PRRG1 MYO1B CFAP69 ATR RABL2A KCNMA1 USP33 NRXN1 FARSB TTC39C CLEC2B AIFM1 BAZ1A ACAD11 ITGB8 DENND4A ASTE1 DDX21 GIN1 ABAT IPMK DCX HLA-C DPAGT1 FAM135A RARS1 AFF1 PMFBP1 SIRPA RNF169 EML6 ETV6 ULK4 CLTC ZNF417 SYTL5 MEX3C MYH11 POLE RBM45 ZNF483 GPR19 IFI27 TLE4 TBCA KDM7A TTN ABCA10 MCPH1 SLC37A4 APP PRPF38B MIS12 BCL10 CLYBL PMS1 ZNF253 ZMYM4 RANBP3 PLS3 BPNT1 CDH20 RRBP1 SON ZDHHC11 SLC24A5 CCT6A CACNA1C TLN2 LMBR1 SOS1 PHYKPL ZNF804A PTPRA USF3 MVB12B RPS6KC1 OSTM1 MZT2A CNTN5 ATG12 SLC25A16 PPWD1 KIAA1549 GLCCI1 MACF1 SMPD4 PRORP DOCK11 APPL1 KBTBD8 USP9X ZNF493 ASAP1 ZC3H8 AKR1C2 ME3 MIS18BP1 ABCA6 FLACC1 CADPS2 GRIN1 SEPTIN5 RBM33 SYNE2 RCOR3 EIF3G SORBS2 TASOR2 ZNF527 TSLIG1 HLA-DRB5 CACNA1D UTP20 ADPGK PKD1 KANSL3 PRDM2 CSNK1A1 CNOT9 ERC1 ALMS1 ARHGEF26 MTHFD2L PLIN2 STXBP5L HLA-DQB1 STX6 RBM39 RHOBTB3 UPF3B CYB5R4 CMYA5 RYR2 REPS1 VRK1 ERC2 SECISBP2 RELN FXR1 MAGI3 PCYT1A PLRG1 KCNN2 TMBIM4 BAZ2B BTBD6 RPAP2 DDX5 HNRNPUL2 SEMA4A SLC4A5 SIRPB1 KLHL24 BRD10 RBMXL1 RALA PCBP2 MNMIP1 ZFP2 SLC5A11 SPECC1 GUCY1B1 DENND4B CPSF3 SEC62 GPM6A KHDRBS2 ESYT3 SLC35G2 TMEM135 HOMEZ TMEM97 ANKRD49 MED24 PALB2 DPY19L2 MNS1 VAPB DGKI ATP5F1C FKBP3 ABCA8 ZNF235 EIF4G2 MEPE CDC37L1 UBXN8 KLHDC10 SORBS1 TSC22D2 CCDC102B DGKB KNOP1 ZNF2 ZNF148 ARV1 FTO NUP98 ABCA5 ALDOC CIBAR1 FIP1L1 CIC LRRN1 CD63 FBF1 OSBPL10 MTUS1 HLA-DRB1 ZNF772 ATXN3 KDM5A AGAP1 NAV3 FBXO41 MAN2A1 YTHDC2 UBE2V1 TGFBR2 ABCA2 DNAH7 SLTM DCUN1D4 FAM185A B3GNT5 N4BP2 SERAC1 C1orf50 SRPK1 ITGB1BP1 ZMYND11 KMT2A TYW1B SMC6 NPY5R KMT2E SANBR SERGEF CTXN2 C3 TRIM38 ADGRV1 SLC35E1 POC5 C1S PHF21A SPTAN1 CRY1 ANKRD36B ICE2 FERMT2 RGS2 CNOT2 NBPF12 CEP57L1 KHDRBS1 PIEZO2 TDRD7 COIL LINGO2 GPRIN1 TIMMDC1 AP3B1 ABCF1 POLR3G SLC25A51 DDX50 SCYL1 SEMA4D WNK1 ZNF790 TMEM132D RADX MACO1 BTBD7 ZNF236 MAN1A2 EIF4G3 SCAF8 FAT4 RPS6KA1 DAZAP1 PNPLA4 ZNF875 ITPKC MGA ANKRD36C ZNF354A RYBP UXS1 ANKIB1 POMGNT1 EPHB2 HLA-B GABRG3 ZNF3 NRCAM MRPS30 NRIP1 INPP5B NPLOC4 RSRC2 ZBTB35 SPEF2 ARHGEF33 ZC3H6 SQSTM1 ARHGAP5 PAIP2 PPP4R3B SNCA ZNF506 CRLF3 GRK4 FAM135B TADA2A MARK2 HS6ST2 AGAP6 CHUK SPAG9 TUT7 DPP6 LYST CALR USP11 ATXN7 GNPTAB SEC24D GFOD1 FILIP1L PTPRS N4BP2L1 TAS2R31 ASPH MAK SDF4 CHD9 GTF2H1 ARL13B WDR70 GRB14 ATP11B ARHGAP24 SLC6A8 MCHR2 ARHGAP26 HDAC2 GSPT2 SS18 LRRFIP2 ETNPPL MDM2 CHM HNRNPC ZC3H3 SPIDR RIOX2 MIA2 SAFB2

Column: 41380_2019_563_MOESM13_ESM.xlsx-Control-gene
Caption: mutations in genes associated with familial AD (amyloid precursor protein-APP and presenilin 1-PSEN1 (Table **S5**)  Supplemental Table S5
Genes (683): CDH24 PYGM MAPK6 KDM7A GCAT SLTM NALCN ZBED4 PTAR1 TRMT13 TOM1L1 DTNA ZNF584 RNPEPL1 LTA4H ATG16L1 CMTR1 SPAG5 CD38 ZNF473 ZNF736 MYO5B ZNF267 LSG1 FAM193B STAG2 GPR83 FKBP3 DNM1 NOSTRIN ST7 KIAA0586 HLA-DQA1 KCNIP4 PRPF40A TENM3 CHD9 CLNS1A NCAM1 FBXL7 IMP3 RARS1 ZNF407 SEC16B TEPSIN RPLP0 RSAD2 ADAMTS8 ZFYVE16 PTDSS1 PAK3 IFT81 EFCAB11 ASAP1 TRPM7 KYAT3 GOLM2 ADPRHL1 MKRN2 CACNA1E NRCAM PAK1IP1 PTN ARAP2 HK1 COG2 SERPINA3 CCDC7 TTC23 DOC2B TEK IFI44 HSPA14 TRAF3IP2 ZNF491 SSBP2 PPL GRM1 ZXDB ACSF3 TTC12 RBM5 EIF4E DDX17 RSRC1 ZNF570 SYNPO2 FNDC4 ARHGEF33 PRKN ANO10 SP110 CHMP2B KMT2B TMTC2 ATAD2B BAZ2B GPLD1 CCDC62 PRPF8 UBN2 MCF2L JRK ZNF230 HLA-DRB5 DCBLD1 CUL7 POLR2J3 EIF5B TGDS GATAD2A KCNJ16 RIMBP2 USP28 BMPR2 ZNF148 RMDN3 TIE1 OPALIN TAPT1 ELP1 AP2A1 PLCL1 CNTRL CCDC91 FER COL4A1 NF1 C19orf44 STH TSNAXIP1 LAMA1 BLTP3A KNOP1 DPM1 CERCAM NAV3 MAD2L1BP PCCA POLH RPAP2 TBL1X PDS5B GPATCH1 WDR17 ZNF804A FADS1 DGKH CTU2 NUP188 OGA KDM2B ZMYM6 YJEFN3 KLHL8 CRYL1 ARHGAP33 PKN1 TUBGCP5 WASL RPS6KA5 ZNF621 RFWD3 SCAND3 EML3 PREX2 TET1 GABARAPL1 CNTLN TATDN1 HSP90AB1 TSPAN7 L3MBTL1 DZANK1 ZNF155 ANKRD12 CELSR2 SYNRG MBTPS2 EHD4 ATP8A1 RABGEF1 ASCC2 EMC2 CSGALNACT2 FTO ATXN2 CHCHD3 TTC8 FANCL RBM48 TAS2R4 NAA16 ANK3 TPRG1L KIAA1755 SMARCA5 ZNF880 PATJ ZNF616 ATAD3B ASAP2 CD2BP2 DLG4 TAF13 ZNF2 MTX2 CHPF2 GTPBP6 BRD1 LRCH4 HERC4 CCDC90B ZNF239 IRF2BP1 PCNT GSAP FN1 ITGA2 SAFB2 GMEB1 RPAP1 LAMB2 KCNAB2 ZBTB47 PTPRB UTP3 SETBP1 HADHB HHIP ALG1 AREL1 UBE3C ZNF107 ZNF439 PI4K2B PTPN14 MED30 RPA3 GRIA1 UBA3 PCDHB9 KIAA0232 TACC1 STX12 PRKCE TICAM1 ANKRD52 ATP9B MAN1A2 SLF2 TOP6BL C15orf40 SCLT1 TRAPPC9 SEPTIN5 CLCA4 MLF2 ADRB1 CSRNP1 PDLIM4 IL11RA KIFC3 PCDHGA3 ENTPD5 DNA2 ADNP ABHD2 SYNM ZNF75D PPP3R1 WDR53 NOP16 CCNG1 TULP4 KCNH8 ZGRF1 ST3GAL2 PPM1M ZNF552 HLA-B ACTG1 HERC2 JAZF1 ADGRL3 BMP2K SLC25A26 WDCP TBC1D10A SPTY2D1 DIP2A LRP1 IFTAP DHTKD1 FBXO7 ZNF671 MAP3K5 SLC38A6 IFT54 TRMT2B MPHOSPH10 EYA3 TPST1 ASPH SLC4A2 SOD1 MNS1 DOP1B CNIH3 ZNF256 EXOG HSD11B1L CDC7 GALNT14 PLD2 ZNF480 HDAC11 RNPC3 NDUFAF1 BRSK2 GABRG3 ATXN3 LPCAT3 ZNF595 LRIF1 TIGD7 UBE2N MAN2A1 ZNF625 ETNPPL GPR137 PREX1 MED4 MED24 SLC2A8 RALGAPA1 HTT HAUS5 SDCCAG8 DTD2 CEP135 STIL SLC7A1 PUF60 UBAP2 SF3A1 INCA1 DHRS12 MET SEC31A ARX FKBP9 NAGK TDRD7 ZNF519 SLC25A36 CDS1 SGIP1 ALG10B ATF1 VPS13D AKAP7 RB1 ZNF724 KIF5A BCL9 ZNF417 PSMD12 CAMKK2 ATP9A PPP1R2 SPOUT1 MLH3 GOLGA6L9 ZNF382 OTOGL NOL8 CERS4 PLXNA3 CHD3 SEMA6C NUP210 SETD2 ABCA6 PORCN BCL9L RNF145 ZNF709 ZNF69 SCG3 KHDRBS2 BPNT2 SPP1 TBC1D12 RBM33 NFATC3 SMARCA2 ZNF124 CNOT12 C1QC YIPF1 RPL10A TMEM67 TRAF6 FAM120AOS IRF7 FBF1 RPS6KA6 ACOX1 TRPV2 COLGALT2 MTSS2 MAST4 REPS2 ZMYND8 KCNN2 SETD1B MAP1S COL26A1 XKR9 PAPLN ATP8B4 FMN2 DOCK5 GRK2 TTC17 DENND5A GATM CPLX3 NCOA3 RYR2 POLI YARS2 TTN ZNF470 GNAS ZNF341 MYH7B TRAF2 ARIH1 CYP2R1 RASAL2 CLOCK MID1 TRIP12 HLA-C GPBP1 RPUSD2 TARS3 SLC10A7 N4BP2L1 TRPC1 ZNF624 HNRNPLL RSF1 FKTN SHD SLIT1 PSD3 NIPBL DNAH6 COQ4 CFAP119 KDM1B TAF1B SLC60A1 EXOC6B DPY19L1 CTSF THSD1 HDLBP ZBTB45 MRRF MNAT1 DPF1 LYST LAPTM4B MINK1 OR2AK2 SLC19A2 CREG1 MATN2 COPG2 ZSCAN26 ZFP36L2 PFDN6 IRAG2 SSNA1 FUBP1 VWA5B2 ECPAS RNF128 SLC30A7 ETAA1 RAB2B ISLR2 SPOP ABCA5 PACC1 OCA2 BAIAP3 ZNF546 ZNF586 PACRG HMOX2 FGFR1 ZNF587B PSIP1 ALDOA STT3B RCE1 PYGL RAD23A INTS8 METTL3 AMDHD2 CWC27 TRAK1 POPDC1 CDH7 TTLL11 AKT2 C11orf24 FGF12 AKAP13 LAMA5 ZNF135 DHX38 CBR3 PDXDC1 BRAF ST7L MBD1 PLEKHH1 SARS2 GPR18 TNFRSF11B ZNF764 NF2 FRYL PTPN4 RERE BKGD HLA-DRB1 ATRNL1 HOMEZ APPL1 RYBP KDM5C THBS1 KIAA1958 EPHA3 MOBP HSP90B1 CALM3 KMT2E HPS5 HIP1R VSTM2A L3MBTL3 TTC39C SGK1 MAP2K4 VMP1 RPS21 SDR16C5 AMIGO2 ARID5A ADAP1 NPNT ZIC1 PNN ELOB SNAP25 GNG10 ITIH5 MAZ GCFC2 CDADC1 ABHD18 ANKRD36 PTEN MTHFSD ZNF549 KCNJ11 NPHP1 NSD1 CCAR1 FBXO34 RPS6KB1 SNX8 PTK2 NSF ABCA2 NBEA LYAR HMGA1 HYOU1 POLB RAPGEF5 CTNNAL1 C1orf50 SNX9 RGS7 RGL4 WSB1 KLHDC3 CCDC34 BIRC6 GPR137B BTAF1 SPECC1L CAMTA2 SCAF11 SLC17A7 PACSIN1 KNSTRN ALMS1 C19orf25 BBS9 CDH23 GPN3 CSPG4 API5 DKK3 SAMD9L HLA-A VEGFA MICAL1 TIMMDC1 PRUNE1 PGBD2 SDF4 MAGEE2 SIDT1 ARHGAP23 MLIP FOXRED2 UTP20 CHSY3 ERC2 ATIC ANKRD18B CFAP36 HM13 GPR176 ALG6 UGDH RBM39 GAS7 SNRNP48 ZNF354B NUP98 ITGAX INTS13 CDH9 MAGI2 TOMM70 C20orf96 ZNF829 AFTPH ZDHHC11 ZMYM4 HUWE1 SRRM1 HEXD PCDHA3 ZNF568 KNTC1 PTPRD EML6 FAM193A NBPF1 EMSY SH3PXD2A SLC38A10 CFAP210 BRWD3 NPM1 SLC11A1 ATP6V1A VARS1 ZFAND2B

Column: 41380_2019_563_MOESM13_ESM.xlsx-AD-gene
Caption: mutations in genes associated with familial AD (amyloid precursor protein-APP and presenilin 1-PSEN1 (Table **S5**)  Supplemental Table S5
Genes (638): ZFP2 ZNF256 RNF113A LRFN1 GRM5 DDX10 MNAT1 GDF11 LRP1 CHGA SENP6 ATP1A1 RAD18 TSPAN4 OAS1 UTRN ABCC9 PCNT MIGA1 DNAI4 FMN2 FER CACNA1C ZMYM6 CALML4 KLC1 ABCA2 INO80E FREM2 FAM227A GAPDH RNF169 THAP12 RSAD1 PLEKHH1 CCNL1 TIA1 ZC3H18 UXS1 TIGD6 CAPN2 NFYA NCEH1 DPP10 RIMS1 MICALL1 AK9 MED20 HUWE1 TNC MAP2 KANSL1L SLC3A1 POLE USP6NL ERICH3 POU2F1 DOCK10 ADD1 RLF USP51 PTPN4 KHDC1 TECPR2 SGIP1 ZNF609 JHY TTC17 MOB1B KCNN2 SNX14 RAD54B DDX46 DCHS1 CEP70 PTOV1 LARP1B CCDC142 MUTYH ZNF439 C11orf96 IGSF3 CRBN MT-ND1 ZIC2 ARRDC2 SATB1 MYRIP MLIP CLSTN1 MGA USO1 AKAP7 LYST NCOR2 MCM5 FBXO7 SDCCAG8 ZNF678 SCLT1 PALS1 TMEM165 CRIP2 CLASP2 RPGR ATXN2 GTF2I SPATS2L SBDS MED18 SARM1 ALMS1 CFAP44 GPATCH2L RSRC1 VRK1 TEP1 SETD2 RERE JAG1 CLNS1A ANAPC4 PDE4D LCOR NIPBL RNF10 RABL6 DYNC1H1 DNM3 APPL1 CTNNB1 AFTPH PTK2 POMGNT2 CPSF1 TBCEL HEPH RAB18 TBC1D30 ANKRD30B GPHN ANKRD18B CKB RNF13 UBN2 CHMP4A GUCY1A2 CSNK1G3 TXLNG CCDC191 EMC2 PTPN2 TMEM147 WAPL ATXN7 MED24 KCNT1 PACS1 PNN HLA-C COL19A1 ZMPSTE24 DDX19B SHROOM3 ALPL CA14 POLB CCSER2 CAMKK2 XPO7 IQSEC2 TUBB4A COBL LRP1B TNFRSF10B DOCK1 ASTE1 ADGRL3 CABP1 RPS14 CACNA1G TRAPPC13 PRUNE2 RTL10 PLA2G6 CYB5R2 RHBDD3 LAMA5 CMYA5 BDP1 ZNF493 CRB2 TRAF3 PLCL1 HERC2 BCL9L TTLL7 ATG2A GPSM2 ZNF263 NECAP2 NWD2 RPL18 MB21D2 PSD3 CALM3 CDC42BPB PHACTR4 ITGA8 GDI1 USP9X NBPF11 ANXA7 CLASRP RPP38 PDCD2 APCDD1 UBAC2 EWSR1 UGGT1 STXBP5L LRRC37A3 NXT1 ANKRD36C ZNF2 CTSK MAN1A2 UCHL1 FAM107A PPIL2 RPL37A RHOT1 TMA16 PRDM2 VMP1 ZNF346 MAST3 RPL31 TPT1 CROCC TFB2M ABTB1 ABCC10 RNF138 RANBP9 MAP7D1 TMEM187 OGT STRN CDH7 NPHP1 HLA-DRB5 SPG11 AP3S1 FOCAD CASKIN1 ZNF430 HERC3 USP11 ANKDD1A UTP23 SLC25A16 SNX13 HECW1 ATP5F1C NCAM1 ANKRD52 ZNF443 LRRC73 PPP1R12C CCNT2 IFT70A CEP85 SUSD1 CYP3A5 NOP2 PRRC2A RGS12 YWHAZ TTC8 ZNF621 TOGARAM1 CALR AMD1 ZNF471 DACH1 DGKB MYO10 CAPRIN2 TASOR FAM111A ARHGAP21 C2CD3 BROX THSD7A SOD2 CCDC66 ROS1 SPTBN2 SZRD1 BAP1 ZNF557 DNAAF4 DDX5 OVGP1 MED16 STAB1 CABYR ETV6 SLC30A9 B3GNT5 SPECC1L ATP1A2 ASMTL KIAA0408 EML6 OLFM3 ACSF3 HLA-DQB1 ZNF675 NEDD4 WDR20 SLC8A1 ANK2 CBARP ZNF212 RNF215 PITRM1 NDRG4 MDGA1 SH3GL3 ZNF576 USF2 TTN ACSM3 KLHL13 TPR KCNK12 PDZRN4 GALNT6 POLA1 SASH1 KCNA3 PSMD2 KLHL26 ATP13A3 SUMF1 BMPR2 IPO13 UPF1 TFAP4 FBXL17 MAST4 CREB3L2 PAPOLA DEPDC5 CEP57L1 PTPRN DCC HOMER1 BRD10 CEP43 HNRNPM AARS2 GALNT13 MTMR7 IFI6 GPX1 RALGAPA1 CHAF1A PPP4R1 CDIPT HS3ST2 UBR5 TIMMDC1 LYG1 MRPL43 PDS5B CHD7 PSMD1 KCNC4 KMT2A EPHB1 PPA2 TCTN2 ADGRB3 GALNT2 FYCO1 DGKH P2RX6 SPRY1 GAL3ST3 ACTB CUL5 CTSF PKD2 SLC60A2 GAS7 KCND2 TARBP1 ATP9B RBM27 ARX ZZZ3 ALDH18A1 ZNF814 PNPLA4 MLLT10 TMEM185A IGDCC4 RAPGEF5 TMEM120B DHX29 RELN KCNAB3 MORN1 TENT4B ZNF701 SH2B3 SCAND3 RPAP1 TASOR2 RHOBTB3 IKBKG ZNF532 CDK8 RFFL POU3F2 MCM3 CAP2 ZNF717 NCAPG2 PPP2R5C SENP5 MSRA MEPE MTSS2 QSER1 C1orf174 TCEAL4 NEIL1 KDM4C SSBP2 SATB2 SOBP GLUD1 TLE3 KLHL24 TTC39B AGBL4 ZNF264 PRKG2 ZBTB34 ST8SIA4 NIPSNAP3A RIPOR1 COQ2 TAF4 PIK3C3 TAF4B ECPAS TADA2A ATXN3 SYT11 TAS2R13 ITPKC HTR1A EXOC6B ZNF280D ANXA3 ZNF613 AKAP8 KCTD18 BIVM ASAP2 RTN1 FSIP1 LCA5 MORF4L1 MORC4 CFI LONRF1 CCNC ZFHX2 NTRK2 PCDHA3 GOLM2 ANKIB1 LTBP1 ANKRD36B SLC7A6 ZNF568 SNRPN SMARCC2 RYBP ZNF571 CCP110 WDR82 POLG2 ZNF546 RCBTB2 IL1RAPL1 ZKSCAN1 TKFC NWD1 ZNF17 MYH11 USP34 PCDHGB4 MRPS35 TULP4 USP3 ERI1 WDR41 CLYBL VEZF1 ZNF516 EMP2 SYNE2 HERPUD2 MAGEF1 INTS5 BRWD1 LEPR MKLN1 RNF220 CCDC34 FTO SNX21 UPK3BL1 GLCCI1 GPLD1 LNP1 MPDU1 VRK2 PCNX2 SCAPER FAM133A TTLL11 GPBP1 OMD NAXD FGF14 NRDE2 PPFIBP1 ATP2B2 SLTM RPAP2 CFH LRCH3 MSH6 RPL13 ZNF391 DNAJC11 OXCT2 JOSD1 ABCA10 NTM DCUN1D4 SVEP1 ACAD10 IFIH1 MAZ HAGHL ZFP37 PBLD SLC22A4 CLOCK GTPBP8 BTBD10 GIGYF2 EPS15 FNDC3A C4A SPATA6 RGS7 TMPRSS5 ASAP1 UGP2 PRDM10 NEMF ERC2 ZNF624 DNM1 SHQ1 ENOX2 SLC25A26 CHD9 TMEM177 PRDM16 SLC12A2 LIG1 PDE4DIP H3C10 AKAP9 MAPT SELENOI VMAC SERPINA1 SLC45A1 KLK7 NPM1 ZNF233 MTBP SAMSN1 TAF2 EEF1A1 PRPF8 DNHD1 SPTB PREX1 FLACC1 PKP4 HLA-A KRABD4 ATRNL1 ANKRD12 PSEN1 DIDO1 R3HDM1 PHLPP1 HSP90AB1 STRBP MRPL21 HNRNPA2B1 ARHGAP5 BIRC6 POLR3C DHX16 COL21A1 ZNF521 VAPB IL1RAP MYO16 FBXO27 MSH3 GCC2 GALNT15

Column: 41380_2019_563_MOESM13_ESM.xlsx-OMIM-https_www_omim_org
Caption: mutations in genes associated with familial AD (amyloid precursor protein-APP and presenilin 1-PSEN1 (Table **S5**)  Supplemental Table S5
Genes (256): GPX1 CYP3A5 EEF2 GPSM2 CACNA1G ATP5F1A HERC2 TECPR2 DPAGT1 PHIP ALMS1 HTR1A MDM2 C3 SLC45A1 SYNE2 RPL18 LRP1 NTRK2 NBAS SLC30A9 MSH3 ZNF148 RIMS1 RYR2 FYCO1 FGF14 NRXN1 HUWE1 PKD2 LYST PUS7 RPS14 ADD1 PIEZO2 FAT4 ATXN2 RNF170 HLA-A LMBR1 ETV6 SPG11 SMARCC2 CEP43 ATR AGTPBP1 ARHGAP26 CTSK SERPINA1 TIMMDC1 DEPDC5 ALDOA ATXN7 IKBKG ZMPSTE24 ITPKC SNRPN DPP6 SPTAN1 TAF4B FREM2 PCNT FMN2 SNCA ANK2 L1CAM IQSEC2 SOD2 PDE4D ZMYND11 ADGRV1 RAB18 SETD2 SPECC1L FBXO7 CFH RNASEH2B MCPH1 PSEN1 POLG2 PRPF8 NPM1 SLC24A5 ARV1 MUTYH AIFM1 MPDU1 PHYKPL KMT2A APP TNC DYNC1H1 ABCC9 DCC SLC3A1 ARCN1 JAG1 SATB2 CFAP44 SLC37A4 SON CALR TIA1 APPL1 RNF113A FAM111A AP3B1 DCHS1 BCL10 ATXN3 CLTC ADNP ALPL ABCA5 RELN NRIP1 VAPB ATP1A2 AKR1C2 GPHN USP9X MSH6 ATP2B2 SPTB EPHB2 TCTN2 CTNNB1 MYH11 SEC24D WNK1 GNPTAB NEK1 EMP2 ACACA RPGR SPTBN2 CHM SH2B3 CFAP69 GLCCI1 SOS1 RERE POLA1 APCDD1 SEMA4A MAPT SCAPER LCA5 TTN PRDM16 KLHL24 MYO9A C2CD3 SUMF1 ACSM3 ATP1A1 DCX ZFHX2 BMPR2 UPF3B SLC22A4 POLE CACNA1D UCHL1 TUBB4A AARS2 IGSF3 OLR1 SLC25A26 VRK1 OGT CIC CEP164 CFI MCM5 MAK RAI1 DPY19L2 CRY1 SERAC1 SASH1 ASPH RARS1 ALDH18A1 OSTM1 REPS1 SECISBP2 BAP1 SDCCAG8 TMEM165 CHD7 NPHP1 CCDC78 SBDS ITGA8 CTSF LEPR GNE KCNT1 ABAT ARX POMGNT2 CRBN POMGNT1 TGFBR2 ACTB ACSF3 GIGYF2 PPA2 ZIC2 AKAP9 CRB2 TPI1 TNFRSF10B DST CHUK GRIN1 TTC8 COQ2 EWSR1 PLS3 PLA2G6 MACF1 CEP83 SQSTM1 KIF1B ARL13B SNX14 KCNMA1 C1S GLUD1 FTO C4A PKD1 IFIH1 DYM SLC6A8 TDRD7 PMFBP1 BDP1 SCYL1 CYBB GDI1 PCYT1A IL1RAPL1 CACNA1C DNM1 TAF2 SOBP NIPBL HMGB3 PACS1 TRAF3 SS18 RAD54B PALB2

Column: 41380_2019_563_MOESM12_ESM.xlsx-Hippocampus-Unnamed_6
Caption: have resorted to datamining of hippocampi, DLPFC and fusiform gyri public RNA-seq databases (Tables **S4**)  Supplemental Table S4
Genes (491): CHMP6 TNFAIP1 C2CD2L RASGRP1 NDST1 NELL1 B4GALNT4 USP42 CABIN1 KCNN2 APC2 PLEKHM2 CEP170 CTR9 GRN RBM23 HEATR5B CPSF1 MYT1L RING1 MAN2A1 RACK1 TMEM178A SMAP1 UTP4 AIFM1 KDM3B GALNT15 VPS41 TDRD7 ANK2 CAPN1 NFE2L1 CLTC TTBK1 NOL4L DKC1 DYRK1A ATPSCKMT CORO2B SLC32A1 DNAJC1 MAP3K4 GRIK2 LRRK2 INPP1 ARL13B SGPP2 SMPD1 RAMP1 PPP2R3C SPTBN4 FLNB IDI1 FBXO11 SETD5 OSTM1 UBA1 ACADVL SCNM1 NCOA1 PCDHGA4 NR1D2 ARL2BP AMPD2 ASAP2 HSF4 ZFAND3 KCNJ3 BASP1 TOM1 KDM6A PRRC2C SUPT3H RBM27 SLC1A3 IFT122 MDC1 STX16 ADGRB1 UNC80 BRSK2 PRRC1 JKAMP SLC4A10 CUL7 SOX9 PRR3 ARHGEF17 TNKS2 PPP4R4 ENDOD1 CYLD IL12RB2 JAK2 NFYA HLA-B CDKL5 DMXL1 FBXO34 IBTK DCC RIMS2 AP2M1 RIMS1 H1-3 FAT3 P2RX5 BBX CHST11 PSMA6 CCSER2 GABRA1 ZMIZ2 ITM2C FHOD3 SBNO1 GPS1 RLF SATB2 HTT IARS2 SLC71A1 CAST DNAJC13 SYNM RANBP2 SIRPA SPNS2 ARHGAP31 OGT SAMM50 CRIM1 TRA2A TTYH3 ADNP DHX8 SPG7 NMD3 CPT1C NUDT16 PKP4 KIAA1549L MTUS1 RNF180 HABP4 GSTP1 AKAP11 ZSWIM6 GINM1 STARD3NL ZNF234 CEP170B PHF1 PLXNC1 MINK1 RPS6KA5 LARP7 MRPS7 MTO1 RANBP1 POLR1D PHF3 CMTR1 ATP8B2 MGAT3 LAP3 RNF181 PHACTR4 SH3GL3 SPEN TMEM8B POLH HIF1A VPS26B CHKB LRRCC1 TSFM YTHDC2 ZSWIM8 USP9X PLAAT4 TENM2 HS6ST3 ATRN SNRPC SFXN1 PTPRU QTRT1 PPP4R1 RPRD2 BTBD8 IGF2R POLR2A ITPR1 MAP2K4 SPTLC2 SETD3 FBXO44 SGSM1 MORC3 BLTP1 NBPF12 NF1 ZBTB47 METAP2 DNAJC10 CNDP2 KIAA0586 RAB10 TANC2 RNF213 MTA3 ABL1 MAP3K10 PPP2R5D KALRN TMOD1 HGSNAT TRIM28 VPS45 RAB3GAP1 BEST1 RPL27A CNTNAP1 PDK2 SIN3B NOL7 GSTO1 KDM3A NCAM1 HLA-DPB1 MCF2L EIF2AK4 RPS6KL1 CYBB NECTIN3 DAGLA ANO3 TCEAL4 ATM CHST12 MEGF8 EXT2 SON ZFX EDC4 CRLF3 ST8SIA3 TUSC3 RNF112 ZNF644 CNNM3 RPGRIP1L NEDD4L HLA-DRB1 ATXN2L RBM14 TRAPPC11 LUZP1 USP10 CERS6 SPIDR TMEM25 PIKFYVE SCN2A RPE PWWP2A LRP12 LTBP4 ADGRA1 SNX10 PRMT7 TRAFD1 FBRS NALCN ZRANB1 SLC12A5 YTHDF1 ATP6AP1 KIFBP BACH1 ABHD10 MAST2 RNF103 RAB26 MAP1S RGS12 CAPN2 APBB2 AMZ2 SPRED1 ARPC2 DIP2B TTR DNAJC6 DIPK1B XPO7 ACADM SCYL1 ZMYM4 SMYD4 CDK5RAP3 TRAPPC10 MGRN1 EML1 MITD1 ZNF430 EIF3L GABRG2 BSN ALDOA FAM120B ABCF1 ECHDC1 PHF20 NPTX2 ZNF510 GAD1 UNC79 AKAP13 FAM135A ITGA6 MAOA SYNE1 BMI1 PCLO PSMD3 HLA-A KLHL5 PCDHGA12 DOP1B KIAA1586 SELENOI PPP1CB ABCC1 REPIN1 PCCB FER UBE3B GFUS ALMS1 PLBD2 CALD1 SENP5 WDR43 SPPL2B KCNAB2 ARF6 RAI1 UPF1 GLIPR2 UBAP2 ACSL4 LRP3 LMTK2 SLC44A1 BBS5 RPL10 INTS10 MRPL45 EIF4A3 PTPRF RIOX1 ATP6V0A1 SLC35G2 ZMIZ1 ELP3 PALS1 BTBD7 VPS50 INPP5F STIM1 AKAP9 SLC4A8 TRMT10C SDC4 ARHGEF10 UTP14C LUC7L3 ITSN1 CRELD2 IARS1 PLRG1 CPEB4 HOOK3 CFLAR ZNF233 GPR137C SEC14L2 RBMX PRKCD CHL1 RUNDC3A PCNT UBE3C CNDP1 RYR2 MMP17 ADGRV1 ZGPAT AP5M1 ATAD3B ATP11A MGA PRRC2B MAGI3 DDX1 IPO13 TLE1 TYW1 FNBP1L ABAT UBAP2L ABLIM3 HLA-DRB5 RBL2 SMARCA4 HERC3 TBC1D15 SHMT2 GANAB GLRX2 VPS13D FRYL SEC24B CSTF1 POR MAPKAPK3 TSN NFX1 BBOX1 NDUFA13 SMARCAL1 DYNLRB1 MAGED1 REEP6 RABGAP1 RALGAPB RMND5B KIAA0232 KNOP1 CNTNAP4 MAP3K13 BRPF1 RBM5 SV2B SLF1 CENPC JAM3 ARHGEF7 GPRIN1 CMAS NGLY1 CACNA1C HPS6 ACSL3 MAPK8IP3 CSGALNACT2 RETREG1 SMG7 ZBTB41 KAZN MFSD6 DAAM2 ST18 CDKN1B SLAIN2 TENM3 RAD50 JMY DHX9 SLC5A3 CCDC137 NDUFB5 SSH1 BNIP2 CA2 ANKRD6 MON2 NFAT5 MAP1A RASL10B LMNA DROSHA RBPJ TRIP12 TMX2 ZC3H14 AFDN KNDC1
